Paper: PMC7131892 (part 23 of 222)
Gene lists read by software from the paper's tables and supplementary files (Rummagene). Names were converted to human gene symbols, whatever the organism studied; row order is not kept.

Column: NIHMS1554664-supplement-Sup_DataSet_5.xlsx-GO_BD-Unnamed_280
Caption: top of the list by performing an incremental enrichment analysis (Methods, see Supplementary Data 4–**5**)  Supplementary Data 5 Gene ontologies of brain disorder risk genes based on cMAGMA
Genes (12): ATP5F1C, CRK, DCLRE1C, IL20RB, JUN, MALT1, MYBL1, SHARPIN, SS18L1, ST6GAL2, STX5, UBP1

Column: NIHMS1554664-supplement-Sup_DataSet_5.xlsx-GO_BD-Unnamed_281
Caption: top of the list by performing an incremental enrichment analysis (Methods, see Supplementary Data 4–**5**)  Supplementary Data 5 Gene ontologies of brain disorder risk genes based on cMAGMA
Genes (12): ABHD10, CAMK4, CDH5, DEFB114, JAZF1, KNTC1, MYO5B, MYT1L, NR1D2, RASGRP1, RPL29, VDAC2

Column: NIHMS1554664-supplement-Sup_DataSet_5.xlsx-GO_BD-Unnamed_282
Caption: top of the list by performing an incremental enrichment analysis (Methods, see Supplementary Data 4–**5**)  Supplementary Data 5 Gene ontologies of brain disorder risk genes based on cMAGMA
Genes (12): CD28, CKS1B, CORO6, DGKQ, F2, NTNG1, PPARA, PRDX3, SUMO3, TRAF6, WNT3A, ZFP36L2

Column: NIHMS1554664-supplement-Sup_DataSet_5.xlsx-GO_BD-Unnamed_283
Caption: top of the list by performing an incremental enrichment analysis (Methods, see Supplementary Data 4–**5**)  Supplementary Data 5 Gene ontologies of brain disorder risk genes based on cMAGMA
Genes (12): ADIPOQ, CCS, DAPK3, GABPA, HHEX, KDF1, NSMCE3, PARP10, PMPCA, SNCA, TEAD1, VCAM1

Column: NIHMS1554664-supplement-Sup_DataSet_5.xlsx-GO_BD-Unnamed_284
Caption: top of the list by performing an incremental enrichment analysis (Methods, see Supplementary Data 4–**5**)  Supplementary Data 5 Gene ontologies of brain disorder risk genes based on cMAGMA
Genes (12): CADM3, CALR, HSF1, ISCA2, MACIR, MERTK, MITF, MOBP, PPIP5K2, RNF20, SFN, SH3PXD2B

Column: NIHMS1554664-supplement-Sup_DataSet_5.xlsx-GO_BD-Unnamed_285
Caption: top of the list by performing an incremental enrichment analysis (Methods, see Supplementary Data 4–**5**)  Supplementary Data 5 Gene ontologies of brain disorder risk genes based on cMAGMA
Genes (12): C1QTNF2, CAVIN2, CIDEA, CMTM7, GPT2, MESP2, NLRP10, PDLIM5, PPARGC1B, PURA, RAD23A, RIN1

Column: NIHMS1554664-supplement-Sup_DataSet_5.xlsx-GO_BD-Unnamed_286
Caption: top of the list by performing an incremental enrichment analysis (Methods, see Supplementary Data 4–**5**)  Supplementary Data 5 Gene ontologies of brain disorder risk genes based on cMAGMA
Genes (12): ARHGAP1, C1S, CD8A, ELMOD2, IGFBP3, MED7, MEX3C, MYL1, NUDT13, PLSCR1, RAD51D, S100A11

Column: NIHMS1554664-supplement-Sup_DataSet_5.xlsx-GO_BD-Unnamed_287
Caption: top of the list by performing an incremental enrichment analysis (Methods, see Supplementary Data 4–**5**)  Supplementary Data 5 Gene ontologies of brain disorder risk genes based on cMAGMA
Genes (12): C1QTNF12, CEBPG, CIP2A, GRIP1, IDH3A, IKZF1, MDH2, METRNL, MTF1, PRF1, PTK2, TBC1D10C

Column: NIHMS1554664-supplement-Sup_DataSet_5.xlsx-GO_BD-Unnamed_288
Caption: top of the list by performing an incremental enrichment analysis (Methods, see Supplementary Data 4–**5**)  Supplementary Data 5 Gene ontologies of brain disorder risk genes based on cMAGMA
Genes (12): A2M, CLIC4, CSGALNACT1, GBA1, OXTR, PPP1CC, PROS1, S100P, TK2, UBASH3B, USP16, ZNF292

Column: NIHMS1554664-supplement-Sup_DataSet_5.xlsx-GO_BD-Unnamed_289
Caption: top of the list by performing an incremental enrichment analysis (Methods, see Supplementary Data 4–**5**)  Supplementary Data 5 Gene ontologies of brain disorder risk genes based on cMAGMA
Genes (12): ACSM1, CENPP, CYP11B2, EDIL3, IDNK, LITAF, NLRP10, PRKCA, RABEP2, RAC3, SFR1, SOCS3

Column: NIHMS1554664-supplement-Sup_DataSet_5.xlsx-GO_BD-Unnamed_290
Caption: top of the list by performing an incremental enrichment analysis (Methods, see Supplementary Data 4–**5**)  Supplementary Data 5 Gene ontologies of brain disorder risk genes based on cMAGMA
Genes (12): ALOXE3, CLPX, ESM1, GBGT1, H2AX, LRRK1, MYRIP, NPLOC4, PAX5, RBPMS, RIC8A, TAFA3

Column: NIHMS1554664-supplement-Sup_DataSet_5.xlsx-GO_BD-Unnamed_291
Caption: top of the list by performing an incremental enrichment analysis (Methods, see Supplementary Data 4–**5**)  Supplementary Data 5 Gene ontologies of brain disorder risk genes based on cMAGMA
Genes (12): ALS2CL, EXOC7, INPP5E, MRPL16, NRG1, PDCD6IP, PTPN11, SH3RF1, SLX4, TCF4, USP18, YWHAZ

Column: NIHMS1554664-supplement-Sup_DataSet_5.xlsx-GO_BD-Unnamed_292
Caption: top of the list by performing an incremental enrichment analysis (Methods, see Supplementary Data 4–**5**)  Supplementary Data 5 Gene ontologies of brain disorder risk genes based on cMAGMA
Genes (12): ACSF2, FFAR4, GABARAP, GATA2, PLCL2, PSAPL1, RNASE10, SKI, ST8SIA6, SYK, XRCC6, ZNF239

Column: NIHMS1554664-supplement-Sup_DataSet_5.xlsx-GO_BD-Unnamed_293
Caption: top of the list by performing an incremental enrichment analysis (Methods, see Supplementary Data 4–**5**)  Supplementary Data 5 Gene ontologies of brain disorder risk genes based on cMAGMA
Genes (12): AKAP13, ALOX12B, CTBP1, ELMOD2, FUOM, HNRNPK, KLF10, MAFG, PDE2A, PIWIL2, PLCB1, TRUB2

Column: NIHMS1554664-supplement-Sup_DataSet_5.xlsx-GO_BD-Unnamed_294
Caption: top of the list by performing an incremental enrichment analysis (Methods, see Supplementary Data 4–**5**)  Supplementary Data 5 Gene ontologies of brain disorder risk genes based on cMAGMA
Genes (12): ACAA2, ANXA2, ARHGAP35, BBS10, BCR, BLM, CDC42EP4, FZD7, GSTO1, JAM3, LMOD2, ZGPAT

Column: NIHMS1554664-supplement-Sup_DataSet_5.xlsx-GO_BD-Unnamed_295
Caption: top of the list by performing an incremental enrichment analysis (Methods, see Supplementary Data 4–**5**)  Supplementary Data 5 Gene ontologies of brain disorder risk genes based on cMAGMA
Genes (12): CCDC66, F2, GLB1L2, HES5, MRPL58, MTSS1, PHF2, PPARA, PPARGC1B, PTGDR2, RRP1B, YWHAB

Column: NIHMS1554664-supplement-Sup_DataSet_5.xlsx-GO_BD-Unnamed_296
Caption: top of the list by performing an incremental enrichment analysis (Methods, see Supplementary Data 4–**5**)  Supplementary Data 5 Gene ontologies of brain disorder risk genes based on cMAGMA
Genes (12): AIRE, BATF, DAOA, ECI1, FANCA, GOLGA2, H4C16, KRT19, TBK1, TKFC, TMEM64, ZBTB14

Column: NIHMS1554664-supplement-Sup_DataSet_5.xlsx-GO_BD-Unnamed_297
Caption: top of the list by performing an incremental enrichment analysis (Methods, see Supplementary Data 4–**5**)  Supplementary Data 5 Gene ontologies of brain disorder risk genes based on cMAGMA
Genes (12): B3GAT3, BBS12, CD109, IGF2, LURAP1, PLCB1, PRMT2, SDHAF2, TMPRSS2, UVRAG, ZNF536, ZP3

Column: NIHMS1554664-supplement-Sup_DataSet_5.xlsx-GO_BD-Unnamed_298
Caption: top of the list by performing an incremental enrichment analysis (Methods, see Supplementary Data 4–**5**)  Supplementary Data 5 Gene ontologies of brain disorder risk genes based on cMAGMA
Genes (12): CNR2, EEF2, F2R, MED27, MMP14, MTCL2, PDHB, RGS6, SREBF2, STING1, SYCP1, TLN2

Column: NIHMS1554664-supplement-Sup_DataSet_5.xlsx-GO_BD-Unnamed_299
Caption: top of the list by performing an incremental enrichment analysis (Methods, see Supplementary Data 4–**5**)  Supplementary Data 5 Gene ontologies of brain disorder risk genes based on cMAGMA
Genes (12): ALDOA, CHAMP1, CIB1, DTYMK, GLOD4, IL34, LRRK2, PMF1, RGS7, RORB, SYNPO, USH1G

Column: NIHMS1554664-supplement-Sup_DataSet_5.xlsx-GO_BD-Unnamed_300
Caption: top of the list by performing an incremental enrichment analysis (Methods, see Supplementary Data 4–**5**)  Supplementary Data 5 Gene ontologies of brain disorder risk genes based on cMAGMA
Genes (12): APOD, CSF1R, DLAT, EVPL, GAS6, GFM1, GNG12, KIT, SIGIRR, SMC5, SOX18, TONSL

Column: NIHMS1554664-supplement-Sup_DataSet_5.xlsx-GO_BD-Unnamed_301
Caption: top of the list by performing an incremental enrichment analysis (Methods, see Supplementary Data 4–**5**)  Supplementary Data 5 Gene ontologies of brain disorder risk genes based on cMAGMA
Genes (12): BRAF, CDK1, CXCL17, DAZAP2, FOXH1, FOXO1, IFITM2, MAFB, NDN, SLC3A2, SPOUT1, SYNPO2

Column: NIHMS1554664-supplement-Sup_DataSet_5.xlsx-GO_BD-Unnamed_302
Caption: top of the list by performing an incremental enrichment analysis (Methods, see Supplementary Data 4–**5**)  Supplementary Data 5 Gene ontologies of brain disorder risk genes based on cMAGMA
Genes (12): ADAP2, CD1D, CD55, CTNNB1, DCLRE1A, E2F4, MAML1, NUDT9, PRKN, RND1, SLC35D3, UEVLD

Column: NIHMS1554664-supplement-Sup_DataSet_5.xlsx-GO_BD-Unnamed_303
Caption: top of the list by performing an incremental enrichment analysis (Methods, see Supplementary Data 4–**5**)  Supplementary Data 5 Gene ontologies of brain disorder risk genes based on cMAGMA
Genes (12): ABAT, CD47, CENPW, CORO1B, EFNA5, EXT2, FCER1G, IFNLR1, ONECUT3, SRSF2, TRMT61B, VASN

Column: NIHMS1554664-supplement-Sup_DataSet_5.xlsx-GO_BD-Unnamed_304
Caption: top of the list by performing an incremental enrichment analysis (Methods, see Supplementary Data 4–**5**)  Supplementary Data 5 Gene ontologies of brain disorder risk genes based on cMAGMA
Genes (11): ADA, C1QC, CFL1, G6PC2, MBD5, MRPL36, RP1L1, RPS27L, SEPTIN2, SP1, ZNF653

Column: NIHMS1554664-supplement-Sup_DataSet_5.xlsx-GO_BD-Unnamed_305
Caption: top of the list by performing an incremental enrichment analysis (Methods, see Supplementary Data 4–**5**)  Supplementary Data 5 Gene ontologies of brain disorder risk genes based on cMAGMA
Genes (12): ABLIM3, ATXN2L, BMP8A, CASP4, DCTN1, ETFDH, NRG3, P4HB, PDK1, RUNX1, SCRT2, TAF6L

Column: NIHMS1554664-supplement-Sup_DataSet_5.xlsx-GO_BD-Unnamed_306
Caption: top of the list by performing an incremental enrichment analysis (Methods, see Supplementary Data 4–**5**)  Supplementary Data 5 Gene ontologies of brain disorder risk genes based on cMAGMA
Genes (12): ARHGAP30, BCL2L1, BTBD9, C5AR1, COL3A1, EBF2, IFIT1, PEAK1, PGLYRP3, PTH, WNT4, ZBTB48

Column: NIHMS1554664-supplement-Sup_DataSet_5.xlsx-GO_BD-Unnamed_307
Caption: top of the list by performing an incremental enrichment analysis (Methods, see Supplementary Data 4–**5**)  Supplementary Data 5 Gene ontologies of brain disorder risk genes based on cMAGMA
Genes (12): ACTG1, ADAM9, ARAP1, BOD1L2, CEBPD, IFITM1, JUP, MRM3, MYSM1, PFKM, PKNOX1, SHPK

Column: NIHMS1554664-supplement-Sup_DataSet_5.xlsx-GO_BD-Unnamed_308
Caption: top of the list by performing an incremental enrichment analysis (Methods, see Supplementary Data 4–**5**)  Supplementary Data 5 Gene ontologies of brain disorder risk genes based on cMAGMA
Genes (12): AIRE, CEBPA, CSF1, ELANE, GPD1L, HAP1, HYAL3, LDHAL6B, NPNT, RINL, TERB1, ZNF281

Column: NIHMS1554664-supplement-Sup_DataSet_5.xlsx-GO_BD-Unnamed_309
Caption: top of the list by performing an incremental enrichment analysis (Methods, see Supplementary Data 4–**5**)  Supplementary Data 5 Gene ontologies of brain disorder risk genes based on cMAGMA
Genes (12): AGAP4, ATF3, CR1L, DRD1, FOXD1, ISG15, PRKDC, QARS1, RANBP2, SPTBN2, STXBP6, ZBTB7B

Column: NIHMS1554664-supplement-Sup_DataSet_5.xlsx-GO_BD-Unnamed_310
Caption: top of the list by performing an incremental enrichment analysis (Methods, see Supplementary Data 4–**5**)  Supplementary Data 5 Gene ontologies of brain disorder risk genes based on cMAGMA
Genes (12): C15orf62, FCRL3, HOXB7, MUC6, MYO1H, PCBP1, PINX1, PLSCR1, RPIA, STK39, TEFM, TFB2M

Column: NIHMS1554664-supplement-Sup_DataSet_5.xlsx-GO_BD-Unnamed_311
Caption: top of the list by performing an incremental enrichment analysis (Methods, see Supplementary Data 4–**5**)  Supplementary Data 5 Gene ontologies of brain disorder risk genes based on cMAGMA
Genes (11): CHST9, CYP4F2, EID3, FASN, MRPL13, NEUROD1, NOXA1, PGLYRP2, SH3PXD2B, SUCNR1, ZP3

Column: NIHMS1554664-supplement-Sup_DataSet_5.xlsx-GO_BD-Unnamed_312
Caption: top of the list by performing an incremental enrichment analysis (Methods, see Supplementary Data 4–**5**)  Supplementary Data 5 Gene ontologies of brain disorder risk genes based on cMAGMA
Genes (11): CYP4F12, DCTN2, IFNA2, IKZF3, NLGN1, PBXIP1, PGM5, SLX4, SUCLG2, TEN1, TGM2

Column: NIHMS1554664-supplement-Sup_DataSet_5.xlsx-GO_BD-Unnamed_313
Caption: top of the list by performing an incremental enrichment analysis (Methods, see Supplementary Data 4–**5**)  Supplementary Data 5 Gene ontologies of brain disorder risk genes based on cMAGMA
Genes (11): AGXT, ASTL, CR1, FEV, KRT16, LRRK2, MSRA, NLGN2, PPP1R3A, RTEL1, TAL1

Column: NIHMS1554664-supplement-Sup_DataSet_5.xlsx-GO_BD-Unnamed_314
Caption: top of the list by performing an incremental enrichment analysis (Methods, see Supplementary Data 4–**5**)  Supplementary Data 5 Gene ontologies of brain disorder risk genes based on cMAGMA
Genes (10): ALKAL2, CFI, CHCHD1, CYP4A11, PFN4, PPIA, RYBP, SMAGP, UGT2B4, WNT4

Column: NIHMS1554664-supplement-Sup_DataSet_5.xlsx-GO_BD-Unnamed_315
Caption: top of the list by performing an incremental enrichment analysis (Methods, see Supplementary Data 4–**5**)  Supplementary Data 5 Gene ontologies of brain disorder risk genes based on cMAGMA
Genes (11): CD55, DNASE1, FUT6, HEYL, IL23R, PAWR, PDP2, PMF1-BGLAP, PRKAR1B, RSL1D1, TBC1D28

Column: NIHMS1554664-supplement-Sup_DataSet_5.xlsx-GO_BD-Unnamed_316
Caption: top of the list by performing an incremental enrichment analysis (Methods, see Supplementary Data 4–**5**)  Supplementary Data 5 Gene ontologies of brain disorder risk genes based on cMAGMA
Genes (10): ACSM6, CACNA1H, FGG, GPX1, HKDC1, MYOZ1, POTEE, SFMBT1, SRGAP3, VCAM1

Column: NIHMS1554664-supplement-Sup_DataSet_5.xlsx-GO_BD-Unnamed_317
Caption: top of the list by performing an incremental enrichment analysis (Methods, see Supplementary Data 4–**5**)  Supplementary Data 5 Gene ontologies of brain disorder risk genes based on cMAGMA
Genes (10): CAPZA3, FGA, HK1, NANOS1, NLRP3, NOXO1, PC, PITX2, TLR9, ZNF502

Column: NIHMS1554664-supplement-Sup_DataSet_5.xlsx-GO_BD-Unnamed_318
Caption: top of the list by performing an incremental enrichment analysis (Methods, see Supplementary Data 4–**5**)  Supplementary Data 5 Gene ontologies of brain disorder risk genes based on cMAGMA
Genes (10): ADRB3, CFHR1, FGB, IGSF22, NF1, PHKG2, SAP30, SLAMF6, SPINK14, TRMT10C

Column: NIHMS1554664-supplement-Sup_DataSet_5.xlsx-GO_BD-Unnamed_319
Caption: top of the list by performing an incremental enrichment analysis (Methods, see Supplementary Data 4–**5**)  Supplementary Data 5 Gene ontologies of brain disorder risk genes based on cMAGMA
Genes (10): CDC42EP4, CLDN4, FRMD5, GALK2, GM2A, HAND2, IL20, MRPL11, MVB12B, PYDC2

Column: NIHMS1554664-supplement-Sup_DataSet_5.xlsx-GO_BD-Unnamed_320
Caption: top of the list by performing an incremental enrichment analysis (Methods, see Supplementary Data 4–**5**)  Supplementary Data 5 Gene ontologies of brain disorder risk genes based on cMAGMA
Genes (10): ADA, CITED2, CLPSL2, GHRL, IHH, LAMB2, LYN, MYL11, PDE12, SERPINA3

Column: NIHMS1554664-supplement-Sup_DataSet_5.xlsx-GO_BD-Unnamed_321
Caption: top of the list by performing an incremental enrichment analysis (Methods, see Supplementary Data 4–**5**)  Supplementary Data 5 Gene ontologies of brain disorder risk genes based on cMAGMA
Genes (10): ARHGEF12, BSG, CA5A, EOMES, IFNL3, IL31RA, INS, POTEF, ST3GAL2, USH1G

Column: NIHMS1554664-supplement-Sup_DataSet_5.xlsx-GO_BD-Unnamed_322
Caption: top of the list by performing an incremental enrichment analysis (Methods, see Supplementary Data 4–**5**)  Supplementary Data 5 Gene ontologies of brain disorder risk genes based on cMAGMA
Genes (9): AZI2, FCSK, NEB, PCBP2, PCCA, PPP1CA, SRGAP1, TBX20, TRPV1

Column: NIHMS1554664-supplement-Sup_DataSet_5.xlsx-GO_BD-Unnamed_323
Caption: top of the list by performing an incremental enrichment analysis (Methods, see Supplementary Data 4–**5**)  Supplementary Data 5 Gene ontologies of brain disorder risk genes based on cMAGMA
Genes (9): BRAF, CORO1B, FHL3, GMFB, IFI16, IL27, NF1, PHYKPL, SAP30L

Column: NIHMS1554664-supplement-Sup_DataSet_5.xlsx-GO_BD-Unnamed_324
Caption: top of the list by performing an incremental enrichment analysis (Methods, see Supplementary Data 4–**5**)  Supplementary Data 5 Gene ontologies of brain disorder risk genes based on cMAGMA
Genes (9): ADARB1, ARHGAP11A, B4GALT5, CTLA4, LIPT2, POTEI, PTPRM, RFLNB, SOX17

Column: NIHMS1554664-supplement-Sup_DataSet_5.xlsx-GO_BD-Unnamed_325
Caption: top of the list by performing an incremental enrichment analysis (Methods, see Supplementary Data 4–**5**)  Supplementary Data 5 Gene ontologies of brain disorder risk genes based on cMAGMA
Genes (9): ACSF3, ARHGEF15, ELANE, JUP, MED30, PF4, SIGLEC15, SLC45A3, SMTN

Column: NIHMS1554664-supplement-Sup_DataSet_5.xlsx-GO_BD-Unnamed_326
Caption: top of the list by performing an incremental enrichment analysis (Methods, see Supplementary Data 4–**5**)  Supplementary Data 5 Gene ontologies of brain disorder risk genes based on cMAGMA
Genes (9): BPIFA1, CCR1, CLDN5, RUNDC1, SPTBN2, SRC, TYMS, USF1, ZHX1

Column: NIHMS1554664-supplement-Sup_DataSet_5.xlsx-GO_BD-Unnamed_327
Caption: top of the list by performing an incremental enrichment analysis (Methods, see Supplementary Data 4–**5**)  Supplementary Data 5 Gene ontologies of brain disorder risk genes based on cMAGMA
Genes (9): B4GALT3, CCS, CHML, GTF2A1, POU6F1, PUS1, YTHDF2, ZC3H12A, ZNF675

Column: NIHMS1554664-supplement-Sup_DataSet_5.xlsx-GO_BD-Unnamed_328
Caption: top of the list by performing an incremental enrichment analysis (Methods, see Supplementary Data 4–**5**)  Supplementary Data 5 Gene ontologies of brain disorder risk genes based on cMAGMA
Genes (9): CLPSL1, GLDC, KNTC1, NSD1, RPL15, SLC22A5, SLC9B2, SYNJ1, UNC13B

Column: NIHMS1554664-supplement-Sup_DataSet_5.xlsx-GO_BD-Unnamed_329
Caption: top of the list by performing an incremental enrichment analysis (Methods, see Supplementary Data 4–**5**)  Supplementary Data 5 Gene ontologies of brain disorder risk genes based on cMAGMA
Genes (9): ADPGK, AGAP6, ANKRD2, ERBB4, GPATCH3, HRNR, IL15, KLC2, SEPTIN9

Column: NIHMS1554664-supplement-Sup_DataSet_5.xlsx-GO_BD-Unnamed_330
Caption: top of the list by performing an incremental enrichment analysis (Methods, see Supplementary Data 4–**5**)  Supplementary Data 5 Gene ontologies of brain disorder risk genes based on cMAGMA
Genes (9): ADIPOR1, BPIFA1, CADM2, CNOT7, E2F7, F2RL1, ITSN1, NSUN3, ZNF74

Column: NIHMS1554664-supplement-Sup_DataSet_5.xlsx-GO_BD-Unnamed_331
Caption: top of the list by performing an incremental enrichment analysis (Methods, see Supplementary Data 4–**5**)  Supplementary Data 5 Gene ontologies of brain disorder risk genes based on cMAGMA
Genes (9): BRD7, CARTPT, CKAP5, DHFR2, HK2, IFT54, LTC4S, ROR1, STK39

Column: NIHMS1554664-supplement-Sup_DataSet_5.xlsx-GO_BD-Unnamed_332
Caption: top of the list by performing an incremental enrichment analysis (Methods, see Supplementary Data 4–**5**)  Supplementary Data 5 Gene ontologies of brain disorder risk genes based on cMAGMA
Genes (9): ABCA4, ARHGAP1, ARHGAP19, BTBD17, CCIN, COPS2, GNE, TLR3, TUFM

Column: NIHMS1554664-supplement-Sup_DataSet_5.xlsx-GO_BD-Unnamed_333
Caption: top of the list by performing an incremental enrichment analysis (Methods, see Supplementary Data 4–**5**)  Supplementary Data 5 Gene ontologies of brain disorder risk genes based on cMAGMA
Genes (8): CARD16, CSF2, DLL1, GADD45GIP1, NF2, PTPN2, TAF10, TFF3

Column: NIHMS1554664-supplement-Sup_DataSet_5.xlsx-GO_BD-Unnamed_334
Caption: top of the list by performing an incremental enrichment analysis (Methods, see Supplementary Data 4–**5**)  Supplementary Data 5 Gene ontologies of brain disorder risk genes based on cMAGMA
Genes (9): CITED2, ERCC6, ESPN, FAHD1, LDB1, PRKCB, RUVBL1, SPINK9, TFF1

Column: NIHMS1554664-supplement-Sup_DataSet_5.xlsx-GO_BD-Unnamed_335
Caption: top of the list by performing an incremental enrichment analysis (Methods, see Supplementary Data 4–**5**)  Supplementary Data 5 Gene ontologies of brain disorder risk genes based on cMAGMA
Genes (9): APOC2, D2HGDH, IL31RA, NAB2, RINL, SFN, ST6GALNAC6, TRIM13, ZNF830

Column: NIHMS1554664-supplement-Sup_DataSet_5.xlsx-GO_BD-Unnamed_336
Caption: top of the list by performing an incremental enrichment analysis (Methods, see Supplementary Data 4–**5**)  Supplementary Data 5 Gene ontologies of brain disorder risk genes based on cMAGMA
Genes (9): CRTC2, GIGYF2, IRGM, KRT6A, MRPL14, MYBPC1, NECTIN3, SHH, YWHAB

Column: NIHMS1554664-supplement-Sup_DataSet_5.xlsx-GO_BD-Unnamed_337
Caption: top of the list by performing an incremental enrichment analysis (Methods, see Supplementary Data 4–**5**)  Supplementary Data 5 Gene ontologies of brain disorder risk genes based on cMAGMA
Genes (9): AFAP1, ARHGAP8, CD3D, DCSTAMP, DHTKD1, PLEC, POTEJ, PTH1R, TRIM59

Column: NIHMS1554664-supplement-Sup_DataSet_5.xlsx-GO_BD-Unnamed_338
Caption: top of the list by performing an incremental enrichment analysis (Methods, see Supplementary Data 4–**5**)  Supplementary Data 5 Gene ontologies of brain disorder risk genes based on cMAGMA
Genes (9): ARFGAP3, CALR, FTMT, HK3, MYO18A, NFKBID, PLEKHM1, SYK, WEE2

Column: NIHMS1554664-supplement-Sup_DataSet_5.xlsx-GO_BD-Unnamed_339
Caption: top of the list by performing an incremental enrichment analysis (Methods, see Supplementary Data 4–**5**)  Supplementary Data 5 Gene ontologies of brain disorder risk genes based on cMAGMA
Genes (9): ERCC6, MRPS11, MYO6, PGAM5, PTPN11, RCOR2, SPINK13, TSHR, YDJC

Column: NIHMS1554664-supplement-Sup_DataSet_5.xlsx-GO_BD-Unnamed_340
Caption: top of the list by performing an incremental enrichment analysis (Methods, see Supplementary Data 4–**5**)  Supplementary Data 5 Gene ontologies of brain disorder risk genes based on cMAGMA
Genes (9): AMDHD2, CTNNB1, DAPK1, GPX1, IDH2, PDXDC1, RGS21, TSC1, USP17L2

Column: NIHMS1554664-supplement-Sup_DataSet_5.xlsx-GO_BD-Unnamed_341
Caption: top of the list by performing an incremental enrichment analysis (Methods, see Supplementary Data 4–**5**)  Supplementary Data 5 Gene ontologies of brain disorder risk genes based on cMAGMA
Genes (8): METTL3, MRPL41, NEU3, NRXN1, PDLIM7, SF1, SPINK8, TLR9

Column: NIHMS1554664-supplement-Sup_DataSet_5.xlsx-GO_BD-Unnamed_342
Caption: top of the list by performing an incremental enrichment analysis (Methods, see Supplementary Data 4–**5**)  Supplementary Data 5 Gene ontologies of brain disorder risk genes based on cMAGMA
Genes (8): AQP1, HR, IL25, LRP5, MRPS16, PUF60, SRC, TMEM250

Column: NIHMS1554664-supplement-Sup_DataSet_5.xlsx-GO_BD-Unnamed_343
Caption: top of the list by performing an incremental enrichment analysis (Methods, see Supplementary Data 4–**5**)  Supplementary Data 5 Gene ontologies of brain disorder risk genes based on cMAGMA
Genes (8): APOBEC3G, BGLAP, E2F6, EXOC3, FBN1, PRKAA2, SHMT2, SVIL

Column: NIHMS1554664-supplement-Sup_DataSet_5.xlsx-GO_BD-Unnamed_344
Caption: top of the list by performing an incremental enrichment analysis (Methods, see Supplementary Data 4–**5**)  Supplementary Data 5 Gene ontologies of brain disorder risk genes based on cMAGMA
Genes (8): ARMS2, ATF5, GLRX5, KLHL27, LILRA2, MB21D2, OMA1, RAG1

Column: NIHMS1554664-supplement-Sup_DataSet_5.xlsx-GO_BD-Unnamed_345
Caption: top of the list by performing an incremental enrichment analysis (Methods, see Supplementary Data 4–**5**)  Supplementary Data 5 Gene ontologies of brain disorder risk genes based on cMAGMA
Genes (8): B3GALT2, CLEC4E, DDX28, ITGB3, LDB2, MIF, MYO5A, SCRIB

Column: NIHMS1554664-supplement-Sup_DataSet_5.xlsx-GO_BD-Unnamed_346
Caption: top of the list by performing an incremental enrichment analysis (Methods, see Supplementary Data 4–**5**)  Supplementary Data 5 Gene ontologies of brain disorder risk genes based on cMAGMA
Genes (7): AGL, APOBEC3D, CLEC4D, PYCR1, SPTAN1, TIGIT, ZFPM2

Column: NIHMS1554664-supplement-Sup_DataSet_5.xlsx-GO_BD-Unnamed_347
Caption: top of the list by performing an incremental enrichment analysis (Methods, see Supplementary Data 4–**5**)  Supplementary Data 5 Gene ontologies of brain disorder risk genes based on cMAGMA
Genes (7): ABAT, APOBEC3C, ATF3, B2M, CLDN7, KLHL14, VGLL2

Column: NIHMS1554664-supplement-Sup_DataSet_5.xlsx-GO_BD-Unnamed_348
Caption: top of the list by performing an incremental enrichment analysis (Methods, see Supplementary Data 4–**5**)  Supplementary Data 5 Gene ontologies of brain disorder risk genes based on cMAGMA
Genes (7): HS3ST5, IST1, MYO1C, PDHA2, SMDT1, STAT6, TADA3

Column: NIHMS1554664-supplement-Sup_DataSet_5.xlsx-GO_BD-Unnamed_349
Caption: top of the list by performing an incremental enrichment analysis (Methods, see Supplementary Data 4–**5**)  Supplementary Data 5 Gene ontologies of brain disorder risk genes based on cMAGMA
Genes (6): ACSM5, ANXA2, CD3D, GNPDA2, MYL4, SCAND1

Column: NIHMS1554664-supplement-Sup_DataSet_5.xlsx-GO_BD-Unnamed_350
Caption: top of the list by performing an incremental enrichment analysis (Methods, see Supplementary Data 4–**5**)  Supplementary Data 5 Gene ontologies of brain disorder risk genes based on cMAGMA
Genes (6): AXL, CADM1, GLB1L, JUNB, MRPL54, TPM2

Column: NIHMS1554664-supplement-Sup_DataSet_5.xlsx-GO_BD-Unnamed_351
Caption: top of the list by performing an incremental enrichment analysis (Methods, see Supplementary Data 4–**5**)  Supplementary Data 5 Gene ontologies of brain disorder risk genes based on cMAGMA
Genes (6): ACSM2A, ARC, ASXL1, CTNNA3, NFKBID, SLC2A2

Column: NIHMS1554664-supplement-Sup_DataSet_5.xlsx-GO_BD-Unnamed_352
Caption: top of the list by performing an incremental enrichment analysis (Methods, see Supplementary Data 4–**5**)  Supplementary Data 5 Gene ontologies of brain disorder risk genes based on cMAGMA
Genes (6): GYG1, LY6D, MSRB1, NEUROD2, SEPTIN9, TOP1MT

Column: NIHMS1554664-supplement-Sup_DataSet_5.xlsx-GO_BD-Unnamed_353
Caption: top of the list by performing an incremental enrichment analysis (Methods, see Supplementary Data 4–**5**)  Supplementary Data 5 Gene ontologies of brain disorder risk genes based on cMAGMA
Genes (6): CDC42BPB, CTNNB1, H1-10, TKT, TXNRD2, ZNF274

Column: NIHMS1554664-supplement-Sup_DataSet_5.xlsx-GO_BD-Unnamed_354
Caption: top of the list by performing an incremental enrichment analysis (Methods, see Supplementary Data 4–**5**)  Supplementary Data 5 Gene ontologies of brain disorder risk genes based on cMAGMA
Genes (6): ATF7IP, CAPZA2, FADD, MRPL30, NDST3, RAB11B

Column: NIHMS1554664-supplement-Sup_DataSet_5.xlsx-GO_BD-Unnamed_355
Caption: top of the list by performing an incremental enrichment analysis (Methods, see Supplementary Data 4–**5**)  Supplementary Data 5 Gene ontologies of brain disorder risk genes based on cMAGMA
Genes (6): BATF2, DCTN1, HDAC3, MRPL40, NPY1R, P4HB

Column: NIHMS1554664-supplement-Sup_DataSet_5.xlsx-GO_BD-Unnamed_356
Caption: top of the list by performing an incremental enrichment analysis (Methods, see Supplementary Data 4–**5**)  Supplementary Data 5 Gene ontologies of brain disorder risk genes based on cMAGMA
Genes (6): ASPNAT, ID4, MRTFB, RBPJ, SLC35A1, STK38L

Column: NIHMS1554664-supplement-Sup_DataSet_5.xlsx-GO_BD-Unnamed_357
Caption: top of the list by performing an incremental enrichment analysis (Methods, see Supplementary Data 4–**5**)  Supplementary Data 5 Gene ontologies of brain disorder risk genes based on cMAGMA
Genes (6): FABP5, HINFP, IRF2BP2, PDE2A, SHTN1, TAX1BP3

Column: NIHMS1554664-supplement-Sup_DataSet_5.xlsx-GO_BD-Unnamed_358
Caption: top of the list by performing an incremental enrichment analysis (Methods, see Supplementary Data 4–**5**)  Supplementary Data 5 Gene ontologies of brain disorder risk genes based on cMAGMA
Genes (6): KAT5, LYRM7, MYL5, PGAM2, RHOH, SELL

Column: NIHMS1554664-supplement-Sup_DataSet_5.xlsx-GO_BD-Unnamed_359
Caption: top of the list by performing an incremental enrichment analysis (Methods, see Supplementary Data 4–**5**)  Supplementary Data 5 Gene ontologies of brain disorder risk genes based on cMAGMA
Genes (6): HYKK, MYBPHL, PHKG1, RPL14, STAT3, TADA2B

Column: NIHMS1554664-supplement-Sup_DataSet_5.xlsx-GO_BD-Unnamed_360
Caption: top of the list by performing an incremental enrichment analysis (Methods, see Supplementary Data 4–**5**)  Supplementary Data 5 Gene ontologies of brain disorder risk genes based on cMAGMA
Genes (6): GPER1, HMGB1, IL7R, LRRK2, PDXP, SMARCC1

Column: NIHMS1554664-supplement-Sup_DataSet_5.xlsx-GO_BD-Unnamed_361
Caption: top of the list by performing an incremental enrichment analysis (Methods, see Supplementary Data 4–**5**)  Supplementary Data 5 Gene ontologies of brain disorder risk genes based on cMAGMA
Genes (6): ARPC1A, IL12A, MYORG, PTPRT, SCAI, TDRD7

Column: NIHMS1554664-supplement-Sup_DataSet_5.xlsx-GO_BD-Unnamed_362
Caption: top of the list by performing an incremental enrichment analysis (Methods, see Supplementary Data 4–**5**)  Supplementary Data 5 Gene ontologies of brain disorder risk genes based on cMAGMA
Genes (6): ACADSB, ALDH1A1, FMN1, INPP5D, JUP, SRC
